Source: Rummagene, which extracts columns of genes from supplementary tables. Genes are given as human symbols even where the study used another organism, and not in the table's order.

Genes (12): ADCY9 AMD1 CFL2 E2F5 FGF2 FUT8 GXYLT1 RORA STX1A TLE3 TNFRSF21 TSC1
Column: medi-102-e33649.nxml--mRNA
Caption: network based on the interactions between lncRNA-miRNA and miRNA-mRNA pairs, as shown in Table S**3**  KEGG pathway analysis of the 27 mRNAs in the lncRNA-miRNA-mRNA network. 15 mRNAs were annotated by KEGGAMD1MEF2ARORATSC1TNFRSF21ADCY9CFL2TLE3GXYLT1FUT8E2F5STX1AFGF2

Paper: PMC10145823
